Paper: PMC5960538
Source: Rummagene, which extracts columns of genes from supplementary tables. Genes are given as human symbols even where the study used another organism, and not in the table's order.

Column: CRIRA2018-8574642.nxml--Antibody
Caption: ALK-1 (Figure 4). A full list of antibodies tested and results are listed in **Table 1**  Results of immunohistochemistryPan cytokeratinCAM 5.2S-100VimentinCD45CD20PAX5CD3CD30Alk-1CD7CD4CD8CD10CD15CD56CD68MUM-1Ki-67
Genes (11): CD4 CD68 CD7 CD8A FUT4 MME NCAM1 PAX5 PTPRC PWWP3A TNFRSF8
